Source: Rummagene, which extracts columns of genes from supplementary tables. Genes are given as human symbols even where the study used another organism, and not in the table's order.

Genes (730): ADGRG2 CLTA ST6GAL1 FCRL2 COL1A1 AOC1 TNFRSF11B CCL14 CD70 ACTN4 CD2AP CNDP1 CCL23 HEBP1 HNRNPK AHCY DPT MEGF10 GHRL ITGB1BP2 MMP10 AMN PEAR1 DUOX2 LTO1 MARCO CTRC MANF CD163 EPHA1 LAMA4 CD58 GAL FAS NELL2 IGFBP6 LGALS4 COMT CBLIF BOC CD40LG FCRL3 CLEC4G IL11 CPA1 CDH2 ADGRE5 FXYD5 DOK2 ERBB3 XG IL17F TPT1 PTPRS CRIM1 PRKCQ MILR1 MEGF9 RABGAP1L OMD KITLG CD209 CXCL17 IL36R TNF IGFBP2 NCF2 SIGLEC1 AK1 ADA2 NPPB CD84 IGFBP1 SERPINB5 DAG1 CXCL12 PRTN3 PTN CHEK2 TPP1 CXCL1 FSTL3 SDC4 PRCP IL1RN SCGN TGFA PAM SIGLEC10 IL17C TNFRSF14 IDS TSHB SH2D1A IL10RB ENPP5 LCN2 PRKAR1A BMP6 IFNGR1 FCGR3B FABP6 KLRB1 VEGFD ROBO1 SNAP23 CDH17 CLEC4C SOST IFNG CLEC4D SEMA3F CLC ITGA6 GMPR ATP5IF1 TP53INP1 APOM OSMR CCL25 CTSB CXCL10 IL16 SULT2A1 CEP164 ANXA11 LTA MGLL GDF2 PDCD6 SCG3 FCAR DKK3 PNPT1 NRTN NID1 NBN IL1R2 MET ADH4 RNASE3 IL20RA ADA AXIN1 PDGFRA SUSD1 HLA-E EPHB4 UMOD PPP1R9B SIT1 NPPC BSG F2R IL33 CCN2 FGF5 SDC1 BACH1 IL17D NUB1 IL17A LHPP F7 CCL4 ICA1 CD200R1 IL6 PSMG3 WASF1 CTSZ GLO1 MFAP5 LACTB2 CCL28 SKAP2 KIT PAPPA TNFSF10 FLT3LG CCL18 NCAM1 MTPN FAM3C HCLS1 IRAG2 CDH6 REG1A MAP2K6 VSTM2L STK11 LGALS1 CDSN IL13 SSC5D IL1B COMP TNFSF13 DCTPP1 REN NUDC CDH1 STK4 PRDX5 LAIR1 PTX3 NCLN TNFSF11 PDGFA BTN2A1 CTSD NRCAM CLEC4A ENG GSTA1 KYAT1 PLPBP PCOLCE ENPP7 CLSTN2 SIGLEC7 ADAM15 PRSS8 IL10 LIFR SLITRK6 PROK1 LBP ANGPT1 EIF4G1 PCSK9 TNFAIP8 IL2RB EPO KRT19 IGFBPL1 FOXO1 PRSS27 GLRX DPP10 USP8 DIABLO WNT9A SPRY2 CDH5 CRX NPDC1 ITGB1 PSPN LAP3 CD276 CCL20 NME3 CD83 VIM COL9A1 ARNT SOD1 ZBTB17 TGFBI TCN2 THPO SNX9 PLAT CD22 PROC FCRL6 PLXNB3 ARHGEF12 ITGB6 NFATC1 IL3RA ANXA4 CD200 MFAP3 CDON NTF3 RAB37 CCL7 CD69 CKAP4 NECTIN2 OSCAR PPP1R2 PLA2G1B APLP1 MZB1 CST3 LRRN1 TNFSF12 IL19 CD59 HYOU1 IL1A MVK CTSC IL6R ANGPTL4 ALDH3A1 TGFBR3 JUN PTPRF ACP5 SHMT1 MB CD55 DPP7 ADAMTS16 LPL IL17RB SCARF1 ITM2A PGF GZMA DFFA ARTN IGFBP7 EPHX2 CRLF1 FCRL1 NOTCH1 CRHBP LSP1 ITIH3 JCHAIN PLAUR TFPI NFASC CCL15 ANPEP IRAK1 CXCL5 CA1 GGH LAMP3 ANG SPINT2 TFRC EGFR ENAH CD4 CRHR1 HSD11B1 MPIG6B PLIN3 REG1B PLA2G4A PI3 CCL26 CD6 TNFRSF13C LEP CPB1 SFTPD CST6 CTSH TNC CD40 FASLG GALNT3 IKBKG NTRK2 VCAM1 GP2 BPIFB1 CNTN1 IL4 S100P FUCA1 AMY2B ENTPD6 ANGPTL2 VEGFA IL5RA OLR1 SCRN1 CD93 MLN ALCAM TGFB1 PON2 CANT1 IGSF8 BID BTN3A2 PILRB HSPB1 EFEMP1 PAG1 MSTN FCN2 ENPP2 CSF3 CLEC5A PRKAB1 ACY1 BAG6 VWF TANK SERPINE1 IL10RA LDLR DBNL AGRN TIA1 CXCL8 MCAM IL5 TPSAB1 EDIL3 TNFSF13B PREB QDPR CA3 TGM2 CD46 CCL11 GZMH PNLIPRP2 CD14 IL6ST CHIT1 PIK3AP1 METAP1D AZU1 VASN CCL22 EGLN1 LGALS3 HMOX1 GLOD4 ADAMTS13 CNPY2 SPON2 GDF15 TFF2 CCL3 LTBP2 DNAJA2 IL24 LRP11 CHL1 ACAN SERPINA12 PRDX3 NFATC3 CD160 LTBR MPHOSPH8 CXCL9 SIRPB1 IL18R1 IL18BP SELE GUSB CSTB FGF2 PDLIM7 FBP1 ESM1 IFNLR1 CSF1 ADGRE2 MMP7 IL4R SCGB1A1 PTPRM FABP2 PLA2G2A MEP1B AKR1C4 NRP1 PCDH17 NT5C3A TNFRSF4 AMY2A MGMT FETUB IL22RA1 NADK TRAF2 ITGA11 SPARCL1 ACTA2 KYNU SLC39A5 HSPA1A CCL17 ITGB2 CNST REG3A PRSS2 CCL16 PSIP1 SELPLG PM20D1 FABP4 FIS1 ADAM23 PLTP MNDA CNTNAP2 AGRP SERPINB8 GPR37 SMOC2 TCL1B DDC SIRPA CEBPB C2 IL33R GRK5 GAS6 SPP1 EIF5A ENTPD5 LY6D IL20 EGF FADD AOC3 ANGPTL3 CCN3 CA13 EDAR CXCL14 LILRB2 NCK2 GZMB CASP3 DNAJB8 IL2 TBC1D5 TREM2 REG4 DPP4 HLA-DRA PON3 CD244 IL15 CDHR5 MAPK9 IL15RA C1QTNF1 FCGR2A AGER MATN2 NPTXR PADI2 MSMB CXCL16 PDGFB HEXIM1 HK2 PKLR PLXNB2 ICAM5 DLK1 ANGPTL1 COL4A1 CA4 SAMD9L RETN SPON1 TSPAN1 TIE1 LILRB4 CST7 ICAM1 VASH1 TNFRSF13B YTHDF3 ART3 AGXT CELA3A CXADR TRIM5 SPINK4 BCR CRTAC1 IL7 LGMN TNNI3 COLEC12 CXCL3 IRAK4 SMPDL3A FAP TLR3 PLXNA4 CR2 CLIP2 PGLYRP1 LILRB1 S100A11 SSC4D AMBN CGREF1 IL32 SORT1 RAB6A CLEC7A CCL13 PTGDS LAT FABP9 NOTCH3 SEMA7A BCL2L11 LEPR CTF1 HYAL1 ICAM3 CHI3L1 B4GALT1 CASP2 F9 CCL27 CLUL1 DAPP1 ESAM GOPC CA5A SCGB3A2 FABP1 CEACAM8 SLAMF1 WFIKKN2 SLAMF7 TRIM21 ISM1 LGALS9 GYS1 CHRDL1 CTSO ICAM4 TYMP CLEC1A HPCAL1 FGF19 PDGFRB TIMP1 GP1BA VAMP5 RNASET2 HSPG2 CCL5 RGS8 CD79B AXL DNPH1 MYO9B MEPE KLRD1 MMP1 THOP1 TINAGL1 THBD IL12RB1 SRPK2 PCDH1 ROR1 WAS TIMD4 TSLP GPNMB GRAP2 ACE2 ACOX1 LY9 COL18A1 CD48 CES1 GH1 BLMH LILRA5 DCN PARP1 PTPN6 EPCAM MCFD2 STX8 BANK1 GBP2 COL6A3 TNFRSF10C IL2RA CRELD2 SERPINA11 THBS4 NCR1 FST CCDC80 TNFRSF11A LILRB5 DECR1 DGKZ HGF CEACAM21 CTSL CHRDL2 FKBP1B CORO1A TIMP3 DNER PRELP RCOR1 MERTK CCL24 SELP PPIB CRKL C1QA ICAM2 CCL21 IL12B IGFBP3 LY75 QPCT IL18 EIF4EBP1 TYRO3 PTH1R VSIR CEP43 OSM TFF3 RARRES2 CXCL6
Column: KGMI_A_2416928_SM4325.xlsx-Table_S4-Table_S4_detected_proteomics_biomarkers_from_OLINK_panel

Paper: PMC11533799
